Paper: PMC8605141
Gene lists read by software from the paper's tables and supplementary files (Rummagene). Names were converted to human gene symbols, whatever the organism studied; row order is not kept.

Column: JCLA-35-e23978.nxml--Gene_name; JCLA-35-e23978.nxml--Gene_name_3
Caption: three datasets, the STRING database was used to generate a PPI network consisting of 11**4**  Top 10 genes utilized in the PPI network using five calculation methods in CytoscapeIRF4IL‐10CD44LMO2IGHV4‐38‐2AICDAMMECCND2BATFFOXP1
Genes (8): AICDA, CCND2, CD44, HCK, IRF4, ITPKB, LMO2, MME

Column: JCLA-35-e23978.nxml--Gene_name_1
Genes (8): AICDA, BATF, CCND2, CD44, IRF4, ITPKB, LMO2, MME

Column: JCLA-35-e23978.nxml--Gene_name_2
Genes (9): BCL2L10, CCND2, CD44, HCK, ITPKB, MARCKSL1, MMP7, PAG1, PTPN1

Column: JCLA-35-e23978.nxml--Gene_name_4
Genes (8): AICDA, BATF, CCND2, CD44, FOXP1, IRF4, LMO2, MME
